Paper: PMC12217774
Gene lists read by software from the paper's tables and supplementary files (Rummagene). Names were converted to human gene symbols, whatever the organism studied; row order is not kept.

Column: 41598_2025_Article_2890.nxml-Table_3-Func
Genes (5): F2, F5, F3, ATP5PF, F7

Column: 41598_2025_Article_2890.nxml-Table_4-Func
Genes (5): F11, F12, F8, F10, F9

Column: 41598_2025_2890_MOESM1_ESM.pdf-6-Func
Genes (10): F8, F3, F9, F11, F2, F10, F5, F7, ATP5PF, F12
